Paper: PMC3038599
Source: Rummagene, which extracts columns of genes from supplementary tables. Genes are given as human symbols even where the study used another organism, and not in the table's order.

Column: GRP2010-518674.nxml--Gene_name
Caption: (OV-6, A6, and OV-1), chromogranin-A, NCAM (neural cell adhesion molecule)) and fetal hepatocytes (α-fetoprotein) (**Table 1**)  Markers for liver cancer stem cellsCD133CD49fCD90CD44CD117CK19OV-6CD34AFP
Genes (8): AFP, CD34, CD44, ITGA6, KIT, KRT19, PROM1, THY1
